Gene lists read by software from the paper's tables and supplementary files (Rummagene). Names were converted to human gene symbols, whatever the organism studied; row order is not kept.

Genes (9): CR2, IGF2R, ITGA3, ITGA6, ITGAV, ITGB1, LDLR, NCAM1, SCARB1
Column: 12250_2020_Article_259.nxml--Gene_name
Caption: Methods. Eight real receptors were ranked in top one by the RF model (Table **3**)  The ranks of real virus receptors among the RBP-interacting human cell membrane proteins by likelihood ratio (LR) and random-forest (RF) scoreACE2DPP4CD55PVREGFRTFRCNECTIN4SLAMF1EFNB2CXADRTNFRSF14NECTIN1CD48 (3)#17 (9)#18 (10)#0.20 (0.14)#

Genes (10): EGFR, HSPA8, IL6ST, IL7R, KDR, KIT, PTPRJ, SELP, SLAMF1, TNFRSF14
Column: 12250_2020_Article_259.nxml--Gene_name_1

Genes (13): ACE2, CD4, CD55, CXADR, DPP4, EFNB2, EGFR, NECTIN1, NECTIN4, PVR, SLAMF1, TFRC, TNFRSF14
Column: 12250_2020_Article_259.nxml--Real_viral_receptor

Genes (310): ACE, ACE2, ACTN1, ADRB2, ALPK2, ANK2, ANK3, ANKRD13B, ANKRD27, AP2A1, AP2A2, AP2B1, APC, APLP2, APP, ARAP1, ARF6, ARRB2, ATP1A1, ATP1B1, ATP5F1A, B2M, BAIAP2L2, BIN1, BLK, BSG, BTN3A2, CA12, CA2, CA4, CADM2, CADM3, CALR, CAPN1, CBL, CD2, CD200R1, CD226, CD244, CD274, CD300LB, CD4, CD48, CD55, CD79A, CD79B, CD8A, CD8B, CDC42, CDH1, CDON, CEACAM20, CFTR, CHRNA1, CHRNA10, CHRNA2, CHRNA3, CHRNA4, CHRNA5, CHRNA7, CHRNA9, CHRNB2, CHRNB3, CHRNB4, CLINT1, CLIP3, CLMP, CNTN3, CR2, CRK, CSMD2, CSMD3, CTLA4, CTNNB1, CXADR, DGKZ, DHH, DIAPH1, DMD, DPP4, DSCAM, DSP, DST, EEF1A1, EFNA2, EFNA3, EFNA4, EFNB1, EFNB2, EGFR, ENO1, EPHA1, EPHA10, EPHA2, EPHA7, EPHB2, EPN1, EPPIN, ERBB2, ERBB3, ERMAP, ESR1, EZR, FAP, FASLG, FER, FGFR1, FGFR2, FLT1, FLT4, FMNL1, FYN, GABBR1, GABRA4, GABRB1, GABRB2, GABRB3, GABRG2, GABRP, GBP1, GHR, GLRA2, GRID2, GRIN3A, GRK2, GSK3B, HAVCR2, HEPACAM, HLA-A, HLA-C, HLA-DPA1, HLA-DQA2, HLA-DQB2, HLA-DRA, HLA-DRB1, HLA-DRB4, HNRNPU, HRAS, HSP90AA1, HSP90AB1, HSPA8, HTR3A, ICAM4, ICOS, ICOSLG, IGSF8, IGSF9, IGSF9B, IHH, ILDR1, ILK, ITGB1, ITGB3, ITGB4, ITSN1, JAM2, JAM3, JAML, KIR2DL3, KIR3DL2, KIR3DS1, KRAS, LILRB1, LILRB2, LINGO1, LRFN3, LRIG1, LRIG2, LRIG3, LRPAP1, LSAMP, LY9, LYN, MACF1, MAG, MARVELD2, MAST2, MCF2L, MCOLN1, MCOLN3, MIB1, MOG, MPZ, MSN, MXRA8, NCAM1, NCR3LG1, NECTIN1, NECTIN3, NECTIN4, NFASC, NGFR, NOSTRIN, NOTCH1, NOTCH2, NOTCH3, NOTCH4, NPTN, NRAS, NRG2, NRXN1, NTRK1, OBSCN, OGT, OR10H1, OR10H3, OR10J1, OR4D9, OR51G1, OR51T1, OR52E5, OR5T1, OR6S1, PACSIN2, PACSIN3, PATJ, PDCD1, PDE4D, PILRA, PKD1, PKD1L3, PKD2L1, PKN1, POTED, PPP1R16A, PPP1R16B, PPP5C, PRKCQ, PRSS8, PSKH1, PSTPIP1, PTK2, PTK2B, PTPN4, PVR, RAB11A, RAB22A, RAB25, RAB33A, RAB3A, RAB3B, RAB3C, RAB3D, RAB44, RAB5A, RAB5B, RAB5C, RAB8B, RAB9B, RAC1, RASD1, RHOA, RHOB, RHOG, RND1, RUVBL1, RUVBL2, SCN1B, SCN4B, SELE, SELL, SELP, SEZ6, SEZ6L2, SH2B2, SHH, SIGLEC1, SIRPB1, SLAMF1, SLAMF6, SMURF1, SPTAN1, SPTBN1, SRC, SRPX, STK17B, STK32A, STX19, STX1A, STX4, SUMO1, SYK, TAPBPL, TFRC, THBS1, THY1, TIGIT, TLN1, TLN2, TNFRSF14, TNFRSF1A, TNFSF18, TPO, TRA, TRB, TREM2, TRPA1, TRPC5, TRPC7, TRPV1, TRPV5, TXK, UBQLN1, USH1G, VAMP2, VHL, VSTM4, VSTM5, VTCN1, ZDHHC17
Column: 12250_2020_259_MOESM2_ESM.xlsx-TableS3-Unnamed_6
Caption: Supplementary material 1 (XLSX 1059 kb)

Paper: PMC7385468
